Source: Rummagene, which extracts columns of genes from supplementary tables. Genes are given as human symbols even where the study used another organism, and not in the table's order.

Genes (7): F5 ATP5PF F8 F2 F3 F9 F7
Column: main.nxml-Table_7-Unnamed_0; main.nxml-Table_8-Unnamed_0

Paper: PMC11711829
